Paper: PMC13038061
Gene lists read by software from the paper's tables and supplementary files (Rummagene). Names were converted to human gene symbols, whatever the organism studied; row order is not kept.

Column: pnas.2514681123.sapp.pdf-2-Name
Genes (6): ATP5F1A, GAPDH, HMGA1, PGK1, SLC25A24, TCEAL1
